Paper: PMC11590752
Source: Rummagene, which extracts columns of genes from supplementary tables. Genes are given as human symbols even where the study used another organism, and not in the table's order.

Column: JCB_202403065.nxml-Table_2-Gene
Genes (6): CARNMT1, DLGAP5, HMMR, JPT1, KIF15, SAMHD1

Column: JCB_202403065_TableS3.xlsx-secondary_screen_counts-gene; JCB_202403065_TableS3.xlsx-secondary_median_lfc-id; JCB_202403065_TableS3.xlsx-secondary_qnorm_dif-id
Genes (1382): A3GALT2, ABCA6, ABCC2, ABHD11, ABHD16A, ABL1, ABRA, ACACA, ACAD9, ACCS, ACSM3, ACTL6A, ACTR1A, ACTR1B, ACTR3C, ADAMTS14, ADAMTS7, ADAMTSL3, ADM2, AGAP1, AGAP6, AGPAT2, AHCTF1, AHCYL2, AKAP9, AKIRIN2, ALAD, ALDH1B1, ALKBH2, AMH, AMY2A, ANAPC1, ANAPC10, ANAPC11, ANAPC13, ANAPC15, ANAPC16, ANAPC2, ANAPC4, ANAPC5, ANAPC7, ANK2, ANKDD1B, ANKFY1, ANKRD31, ANLN, ANO1, ANP32A, APEH, APOL6, AQP8, ARHGAP42, ARHGEF10, ARID1A, ARID4B, ARPC4, ARRDC2, ART1, ASAP1, ASAP3, ASB16, ASB3, ASCL1, ASIC1, ASPM, ASPRV1, ASXL2, ATG4C, ATG4D, ATP2A1, ATP5F1A, ATP5PD, ATP6V0C, AURKA, AURKB, B3GALT2, B3GALT5, B3GLCT, B3GNT6, BAGE5, BANF1, BAP1, BARHL2, BASP1, BBLN, BBS1, BBS10, BBS12, BBS2, BBS4, BBS5, BBS7, BBS9, BEND4, BEST4, BHLHE40, BIRC5, BLTP2, BOD1L1, BORA, BPIFB2, BRAP, BRCA1, BRCA2, BTAF1, BTF3, BTF3L4, BTG2, BTNL2, BUB1, BUB1B, BUB3, C11orf87, C11orf96, C14orf93, C16orf46, C16orf82, C17orf100, C19orf84, C1QBP, C1R, C1orf159, C21orf140, C2orf66, C2orf69, C3, C6orf120, C6orf141, C6orf15, C8orf58, CA9, CADPS, CALD1, CALR, CAMSAP1, CAMSAP2, CAMSAP3, CANX, CAPN5, CAPRIN1, CAPS2, CAPZB, CARNMT1, CARS1, CAVIN1, CBX1, CBX3, CBX5, CCDC116, CCDC190, CCDC27, CCDC34, CCDC47, CCDC6, CCDC61, CCDC70, CCDC71L, CCDC78, CCNA1, CCNA2, CCNB1, CCNB2, CCNB3, CCNL1, CCNO, CCP110, CCT2, CCT3, CCT4, CCT5, CCT6A, CCT6B, CCT7, CCT8, CCT8L2, CCZ1B, CD276, CD2BP2, CD300E, CD300LF, CD3E, CDC123, CDC16, CDC20, CDC20B, CDC23, CDC25A, CDC25B, CDC25C, CDC26, CDC27, CDC34, CDC45, CDC6, CDCA3, CDCA5, CDCA8, CDH16, CDH24, CDHR4, CDK1, CDK11A, CDK12, CDK19, CDK2, CDK5RAP2, CDK5RAP3, CDK6, CDKL3, CDO1, CDRT4, CDT1, CDYL2, CELA2B, CELSR3, CENPA, CENPB, CENPC, CENPE, CENPF, CENPH, CENPI, CENPK, CENPL, CENPM, CENPN, CENPO, CENPP, CENPQ, CENPT, CENPU, CENPW, CEP104, CEP112, CEP120, CEP128, CEP135, CEP15, CEP152, CEP164, CEP170, CEP170B, CEP19, CEP192, CEP250, CEP290, CEP295, CEP350, CEP41, CEP43, CEP44, CEP55, CEP57, CEP57L1, CEP63, CEP68, CEP70, CEP72, CEP76, CEP78, CEP85, CEP85L, CEP89, CEP95, CEP97, CES4A, CETN1, CETN2, CETN3, CFAP184, CFAP210, CFAP298, CFAP410, CFAP47, CFAP57, CFC1B, CFDP1, CHAC1, CHCHD1, CHCHD5, CHEK1, CHEK2, CHGB, CHMP2A, CHMP6, CHPF, CHPF2, CHRNA10, CHRNA4, CHRNB2, CKAP2, CKAP2L, CKAP5, CKLF-CMTM1, CKS1B, CKS2, CLCA4, CLEC18C, CLEC19A, CLPP, CLPTM1, CLSPN, CLTC, CMIP, CNN2, CNNM4, CNOT10, CNTNAP1, CNTNAP2, COG3, COL15A1, COL4A1, COL6A1, COLQ, COMMD5, COMMD6, COPA, COPS3, COPS5, COX15, COX8C, CPAP, CPEB1, CPSF4L, CPSF7, CPZ, CREB3L4, CRH, CRIPT, CRTAC1, CSE1L, CSNK1A1, CSNK1A1L, CSNK1D, CSNK1E, CSNK1G1, CSNK1G2, CSNK1G3, CSNK2A1, CSNK2A2, CSNK2A3, CSNK2B, CSPP1, CTAGE6, CTBP1, CTDNEP1, CTPS1, CTRL, CTTN, CUX2, CWF19L1, DAD1, DAPK3, DARS1, DARS2, DBF4, DCAF7, DCANP1, DCHS1, DCLK2, DCTN1, DCTN2, DCTN3, DCTN4, DCTN5, DCTN6, DDX19A, DDX42, DDX6, DEAF1, DELE1, DENND3, DEUP1, DHX16, DHX35, DIRAS3, DKC1, DLGAP5, DNAJB12, DNAJB2, DNAJC19, DNAJC2, DNAJC7, DNAJC9, DRP2, DSN1, DTL, DUS3L, DYNC1H1, DYNC1I1, DYNC1I2, DYNC1LI1, DYNC1LI2, DYNC2H1, DYNC2LI1, DYNLL1, DYNLL2, DYNLRB1, DYNLRB2, DYNLT1, DYNLT3, DYNLT4, DYRK1A, DYRK1B, EARS2, ECSIT, ECT2, EEF1A1, EEF1AKMT2, EEF1B2, EFNB3, EFTUD2, EGR3, EIF1, EIF2B3, EIF3I, EIF4G1, EIF4G2, ELAPOR1, ELMOD3, EPB41L3, EPHB6, EPHX3, EPN3, EPPK1, EPRS1, ERCC3, ERCC6, ESCO1, ESCO2, ESPL1, ESR2, ETS2, EVI5, EVPLL, EWSR1, EXOSC2, EZH1, EZH2, FAM153A, FAM20A, FAM222A, FAM228B, FAM76A, FAM9B, FANCA, FANCB, FANCC, FANCD2, FANCE, FANCF, FANCG, FANCI, FANCL, FANCM, FARSA, FASLG, FBXO34, FBXO5, FBXO8, FBXO9, FBXW11, FCN2, FCSK, FDX1, FEN1, FGD3, FGF10, FGF8, FIBCD1, FIGLA, FJX1, FKBP2, FLRT1, FLVCR1, FMN2, FOLR3, FOXD4L4, FOXI3, FOXK2, FOXM1, FOXP4, FOXRED2, FTH1, FUCA2, FUT4, FXN, FZD10, FZR1, G3BP1, GAD2, GADD45A, GAK, GALNS, GALNT4, GALNT7, GAN, GAPDH, GATAD2A, GATC, GET4, GGNBP2, GINS1, GINS2, GINS3, GINS4, GJA5, GJB3, GLG1, GLT6D1, GMEB1, GMNN, GMPS, GNE, GNPNAT1, GOLGA6C, GOLGA6L1, GOLIM4, GPI, GPR34, GPR88, GPS2, GRAMD4, GREB1L, GRIK4, GRIP2, GSN, GTF2E1, GTF2E2, GTF2F1, GTPBP3, GTSE1, GXYLT1, H2AC20, H2AX, H2AZ1, H2BC11, HASPIN, HAUS1, HAUS2, HAUS3, HAUS4, HAUS5, HAUS6, HAUS7, HAUS8, HCAR2, HCCS, HCN1, HDGFL1, HECTD2, HERC4, HES7, HHIPL1, HINT2, HJURP, HLA-B, HLA-DPB1, HMMR, HNRNPD, HNRNPF, HOOK2, HOXB2, HSD17B6, HSP90B1, HSPA1B, HSPA4, HTRA2, IDH3A, IDI1, IER2, IFFO2, IFNGR1, IFNL1, IFRD2, IKZF1, IL10RA, ILDR2, IMMP2L, IMMT, INAFM1, INCENP, INF2, INS, INTS6, IPMK, IPO4, IPO8, IPO9, IRS4, ISG15, ITGB3BP, ITPK1, JARID2, JPH1, JPT1, JUNB, KAT2A, KAT2B, KATNA1, KATNAL1, KATNAL2, KATNB1, KATNBL1, KCNA5, KCNC1, KCTD12, KCTD5, KDM4D, KDM6A, KHK, KIAA1217, KIAA1614, KIF11, KIF14, KIF15, KIF18A, KIF18B, KIF20A, KIF23, KIF2A, KIF2B, KIF2C, KIF4A, KIFC1, KLC3, KLF14, KLF16, KLHDC4, KLHL26, KLHL33, KLK5, KMT5A, KNL1, KNSTRN, KNTC1, KPNA2, KPNA7, KPNB1, KRT27, KRTAP10-4, KRTAP10-5, KRTAP21-1, KRTAP22-2, KRTAP9-2, KSR1, L1TD1, LAMTOR1, LAMTOR2, LCE1E, LCE3D, LCK, LDLRAP1, LEMD3, LENG1, LGR5, LHFPL3, LHX2, LIN52, LINGO1, LIPT2, LMBR1, LMLN, LMNB2, LONP1, LPAR2, LRCH3, LRRC69, LRRC71, LSM11, LSM4, LSM7, LTBP4, MAB21L1, MAD1L1, MAD2L1, MAD2L1BP, MAD2L2, MAEA, MAEL, MAGEA9B, MAGEB5, MAGEC3, MAP1S, MAP3K1, MAP4K4, MAPK1, MAPRE1, MAPRE2, MAPRE3, MASTL, MAU2, MBD3L5, MCM10, MCM2, MCM3, MCM4, MCM5, MCM6, MCM7, MCMBP, MCTS1, MED1, MED12, MED13L, MED16, MED6, MGAT5, MIS12, MIS18A, MIS18BP1, MISP, MIXL1, MKI67, MKS1, MOB1A, MOB1B, MPND, MRE11, MROH1, MRPL21, MRPS11, MRPS25, MRPS31, MRPS35, MRTFA, MSC, MT1X, MTBP, MTCH2, MTF2, MTHFS, MTIF2, MTMR11, MTR, MTUS2, MVB12B, MYADM, MYH7B, MZT1, MZT2A, MZT2B, NAA10, NAA50, NADK, NAE1, NANOG, NAPA, NARF, NASP, NBPF1, NBPF15, NBPF9, NCAPD2, NCAPD3, NCAPG, NCAPG2, NCAPH, NCAPH2, NDC1, NDC80, NDE1, NDEL1, NDUFA6, NDUFAB1, NDUFAF2, NDUFAF3, NDUFAF6, NDUFB3, NDUFS4, NEB, NEDD1, NEDD8, NEK2, NEXN, NFIX, NGDN, NIN, NINJ2, NINL, NIPBL, NKX6-1, NLGN4Y, NLRC4, NLRP1, NOL3, NOL9, NPAS1, NPBWR1, NPHP1, NPHP4, NPM1, NR5A1, NRDE2, NRK, NSG2, NSL1, NSMCE1, NSMCE2, NSMCE3, NSMCE4A, NSUN5, NTPCR, NUDC, NUDCD1, NUDT2, NUF2, NUMA1, NUMBL, NUP107, NUP133, NUP153, NUP155, NUP160, NUP188, NUP205, NUP210, NUP210L, NUP214, NUP35, NUP37, NUP43, NUP50, NUP54, NUP62, NUP85, NUP88, NUP93, NUP98, NUSAP1, NUTM2D, NXT1, NXT2, ODC1, ODF2, OFD1, OGA, OIP5, ONECUT3, ORC1, ORC2, ORC3, ORC4, ORC5, ORC6, OSBPL10, OSTM1, OTUB1, P2RX5, PABPC1, PAFAH1B1, PAQR7, PARPBP, PBLD, PCDHGA4, PCDHGB5, PCDHGC3, PCM1, PCNA, PCNT, PCOLCE, PCP2, PDCD2L, PDCD7, PDGFRB, PDS5A, PDS5B, PER1, PEX26, PFKM, PGAM2, PGAP6, PGLS, PGRMC2, PHTF2, PI16, PIDD1, PIGB, PIGV, PIH1D1, PKD1L2, PLEC, PLEKHG6, PLK1, PLK4, PLXDC1, PMEL, PMF1, PMF1-BGLAP, PMFBP1, PNISR, PNLIPRP2, PNMA6A, PNRC1, POC1A, POC1B, POC5, PODXL, POLE, POLL, POLR1B, POLR1F, POLR2A, POLR2I, POLR2K, POLR3A, POT1, POTEA, PPM1D, PPP1CA, PPP1CB, PPP1CC, PPP1R16B, PPP1R1B, PPP1R35, PPP1R3F, PPP2CA, PPP2CB, PPP2R2A, PPP2R2B, PPP2R2C, PPP2R3A, PPP2R3B, PPP2R3C, PPP2R5A, PPP2R5B, PPP2R5C, PPP2R5D, PPP2R5E, PPP6C, PRC1, PRIM1, PRKAB1, PRKCSH, PRKG2, PRMT2, PRNP, PROCA1, PROX2, PRPF18, PRPF19, PRPF31, PRR14L, PRR23C, PRR29, PRR5, PRRT3, PRSS50, PRUNE1, PSG7, PSMA1, PSMA2, PSMA3, PSMA4, PSMA5, PSMA6, PSMA7, PSMA8, PSMB1, PSMB10, PSMB11, PSMB2, PSMB3, PSMB4, PSMB5, PSMB6, PSMB7, PSMB8, PSMB9, PSMC1, PSMC2, PSMC3, PSMC4, PSMC5, PSMC6, PSMD1, PSMD10, PSMD11, PSMD12, PSMD13, PSMD14, PSMD2, PSMD3, PSMD4, PSMD5, PSMD6, PSMD7, PSMD8, PSMD9, PSME3IP1, PTGDR2, PTK2B, PTPA, PTPMT1, PTPN7, PTPRN2, PTPRQ, PTTG1, PYGM, RAB10, RAB36, RAB3D, RAB5A, RABAC1, RAC3, RACGAP1, RAD17, RAD21, RAD21L1, RAD51, RAD51AP1, RAD51B, RAD9A, RAN, RANGAP1, RAPGEF4, RASL12, RBKS, RBM10, RBM27, RCC1, RCN1, RELB, RFC1, RFC2, RFC3, RFC4, RFC5, RGMA, RHBDD3, RHBDL2, RIN1, RING1, RIOX1, RIPPLY3, RNASEH1, RNASEH2A, RNF212B, RNF220, RNPC3, ROS1, RPA1, RPA2, RPA3, RPL10A, RPL11, RPL18, RPL23A, RPL24, RPL32, RPL36A, RPL37A, RPRD1A, RPS6KA1, RRM1, RRM2, RRP9, RRS1, RUBCN, RUMY3, RXRB, SACK1E, SAFB2, SAMD11, SAMD4B, SAMHD1, SASH3, SASS6, SBK3, SCAMP4, SCML1, SCN8A, SDHD, SEC13, SEC23B, SEC61B, SECTM1, SEH1L, SERBP1, SETDB1, SGO1, SGO2, SGSH, SH2D4B, SHFL, SHISA5, SHKBP1, SHPK, SHROOM3, SIX4, SIX5, SKA1, SKA2, SKA3, SKP2, SLC10A6, SLC15A3, SLC17A9, SLC19A1, SLC25A12, SLC28A1, SLC2A13, SLC2A7, SLC30A9, SLC34A1, SLC35A4, SLC35E1, SLC38A10, SLC38A4, SLC38A7, SLC6A12, SLC6A9, SLC9A3, SMAGP, SMC1A, SMC1B, SMC2, SMC3, SMC4, SMC5, SMC6, SMCHD1, SMCO4, SMTN, SOD2, SORBS3, SOX18, SOX6, SP1, SP7, SPAG5, SPATA3, SPATA31A7, SPATA31C1, SPATA31C2, SPATA32, SPC24, SPC25, SPDL1, SPDYE5, SPEF2, SPI1, SPICE1, SPINDOC, SPON2, SPOUT1, SPPL2B, SPRING1, SPSB2, SPSB4, SRD5A2, SREBF2, SRGAP2, SRP54, SRPK3, SRSF2, SSRP1, SSTR4, SSX2IP, SSX4B, ST8SIA2, STAG1, STAG2, STAG3, STIL, STING1, STK10, STK11, STRA6, SUGT1, SULT4A1, SUMO2, SUPT20H, SUPT7L, SUV39H1, SYNDIG1L, TAC4, TACC3, TACR2, TAF1C, TAF5L, TARS3, TBC1D25, TBCA, TBCB, TBCC, TBCCD1, TBCD, TBCE, TBCEL, TBCK, TBX4, TCF4, TCHP, TCTN1, TCTN2, TCTN3, TDRD6, TEAD3, TELO2, TENT4A, TERB1, TERF1, TERF2, TERT, TFAM, TFPT, THBS1, THBS4, THRSP, THSD7A, TIMELESS, TINF2, TLR1, TMA7, TMC6, TMEM107, TMEM132B, TMEM17, TMEM200B, TMEM216, TMEM231, TMEM237, TMEM26, TMEM35B, TMEM40, TMEM44, TMEM67, TMPPE, TNC, TNFSF15, TNRC18, TNS2, TOMM20, TONSL, TOP1, TOP2A, TOP3A, TOPBP1, TP53I11, TPCN2, TPK1, TPR, TPSB2, TPX2, TRIM26, TRIM29, TRIM3, TRIM41, TRIM50, TRIM64C, TRIM72, TRIP13, TRMT2A, TRPC4, TRPV5, TRRAP, TSHZ1, TSLIG2, TSPYL2, TSR2, TSSK2, TST, TTK, TUBA1A, TUBA1B, TUBA1C, TUBA3C, TUBA3D, TUBA3E, TUBA4A, TUBA8, TUBAL3, TUBB, TUBB1, TUBB2A, TUBB2B, TUBB3, TUBB4A, TUBB4B, TUBB6, TUBB8, TUBD1, TUBE1, TUBG1, TUBG2, TUBGCP2, TUBGCP3, TUBGCP4, TUBGCP5, TUBGCP6, TUSC1, TVP23C, TXNDC9, TXNL4B, TXNRD1, UBA1, UBA3, UBA6, UBE2A, UBE2C, UBE2I, UBE2J2, UBE2M, UBE4A, UBE4B, UBL5, UBQLN2, UBR2, UBR4, UHRF1, UNK, UPK3B, UQCRH, URB1, URI1, USP15, USP17L21, USP17L4, USP22, USP27X, USP6, USPL1, VARS2, VCP, VCX3A, VHL, VSIG10L, VWA5B1, WASHC5, WDR18, WDR45B, WDR46, WDR77, WEE1, WIPF2, WIZ, WNT8A, WSB1, XAB2, XCR1, XKR7, XPO1, XPO4, XPO5, XPO6, XPO7, XRCC6, XRN1, YAP1, YPEL1, ZBTB9, ZC3H12D, ZCCHC13, ZCCHC9, ZDHHC22, ZFP36L1, ZFPM2, ZGLP1, ZNF207, ZNF24, ZNF256, ZNF275, ZNF276, ZNF333, ZNF362, ZNF396, ZNF445, ZNF567, ZNF574, ZNF592, ZNF704, ZNF736, ZNF761, ZNF775, ZNF830, ZNF883, ZNFX1, ZSWIM8, ZW10, ZWILCH, ZWINT
